Paper: PMC11285080
Gene lists read by software from the paper's tables and supplementary files (Rummagene). Names were converted to human gene symbols, whatever the organism studied; row order is not kept.

Column: Beilstein_J_Org_Chem-20-1580-s001.pdf-0-PAGE
Genes (7): PSMD1, RPS13, RPS18, RPS15, RPS5, RPS21, RPS24
